Gene lists read by software from the paper's tables and supplementary files (Rummagene). Names were converted to human gene symbols, whatever the organism studied; row order is not kept.

Genes (21): ABCC1, ABCC8, ABCC9, ARAP1, C11orf65, CBARP, CYP39A1, GCK, GIPR, IL6, KLF15, LTA, MTCH2, PPARD, PPARG, PRKAG2, PRKAG3, PROX1, SLC22A1, SLCO1B3, TNNI3K
Column: pgpm-14-745.nxml--Nearby_Gene
Caption: 644 SNPs were found to be correlated with metformin glucose-lowering efficacy (P˂0.05, shown in **Table 4**)  SNPs Associated with Phenotype in Validation Group (Stage 2)ABCC1PRKAG2GCKABCC8GIPRABCC9CBARPKLF15CYP39A1LTATNNI3KPPARGPROX1PPARDARAP1IL6C11orf65SLCO1B3PRKAG3SLC22A1MTCH2

Paper: PMC8236263
